Gene lists read by software from the paper's tables and supplementary files (Rummagene). Names were converted to human gene symbols, whatever the organism studied; row order is not kept.

Genes (55): MUC13, MT1A, TFF3, CLDN4, IDO1, IL22, TGFB1, SLC5A1, NR3C1, TNF, PPARGC1A, ALPI, IFNGR1, IL1B, TLR2, IL6, HNMT, IFNG, CXCL8, SLC39A4, ACTB, SLC15A1, CCK, IGF1R, SLC7A8, GAPDH, GBP1, MUC2, TLR4, TBP, SOD2, SLC13A1, PYY, B2M, SLC11A2, HSD11B1, CXCL2, IL17A, HSPB1, CCL20, OCLN, CRHR1, CLDN1, SI, REG3G, IL10, SLC16A1, CLDN15, AOC1, ANPEP, GPX2, SLC30A1, FAXDC2, HSPA4, GCG
Column: animals-10-02368.nxml--Gene
Caption: genes. The IL8 gene primer was pre-designed by the company due to its complexity (**Table A1**)  List of primers used for the analyses of gene expression of the 56 genes by Open Array Real-Time PCR custom designedOCLNZO1CLDN1CLDN4CLDN15MUC2MUC13TFF3TLR2TLR4IL1BIL6IL8IL10IL17AIL22IFNGTNFTGFB1CCL20CXCL2IFNGR1HSPB1HSPA4REG3GPPARGC1AFAXDC2GBP1GPX2SOD2ALPISIDAO1HNMTAPNIDO1GCGCCKIGF1RPYYSLC5A1SLC16A1SLC7A8SLC15A1SLC13A1SLC11A2MT1ASLC30A1SLC39A4CRHR1NR3C1HSD11B1GAPDHACTBTBPB2M

Paper: PMC7763307
